Paper: PMC11786417
Gene lists read by software from the paper's tables and supplementary files (Rummagene). Names were converted to human gene symbols, whatever the organism studied; row order is not kept.

Column: 41065_2025_Article_376.nxml-Table_2-Metabolite
Genes (9): HOMER2, DAPK1, LRP11, ROR1, VWA1, BOLA1, SIGLEC12, TPST1, MAN2B2
